Paper: PMC4913804
Gene lists read by software from the paper's tables and supplementary files (Rummagene). Names were converted to human gene symbols, whatever the organism studied; row order is not kept.

Column: v1.xml-Table_2-Gene
Genes (5): SLC6A3, SLC18A2, DBH, DRD3, DDC
